Source: Rummagene, which extracts columns of genes from supplementary tables. Genes are given as human symbols even where the study used another organism, and not in the table's order.

Genes (5): COL1A2 COL4A2 COL4A3 COL4A5 COL4A6
Column: v1.xml-TABLE_1-Class

Paper: PMC5583023
